Gene lists read by software from the paper's tables and supplementary files (Rummagene). Names were converted to human gene symbols, whatever the organism studied; row order is not kept.

Genes (35): ABCG2, ARRDC3, ASAP3, C1R, CHST3, CXCL12, EML3, FRK, GGT5, GPR75, GRM2, KCNJ16, LIMK2, LRRC8C, MDFIC, MTHFD2, NEUROD6, NR4A1, OSBPL3, OSMR, PGM5, S100A6, SEMA3G, SERPING1, SHISA6, SLC16A6, SLC38A5, SLC44A3, ST8SIA6, TAGLN2, TAP1, TNFRSF1A, TRIB2, TRIM22, VEGFA
Column: media-1.xlsx-GO_MF_2023_OUD1-AUD-Genes

Genes (43): ACACB, ALDH1A1, APOE, ARL4D, ART3, BAD, BDNF, CHPF, CHRNA2, COL5A1, CPTP, CRK, DTX4, EGR1, EPHB1, ETNK2, FLYWCH1, FOS, FTH1, GPR17, HES1, HUNK, KCNJ16, KCNS1, KNSTRN, LRRC32, MACROD1, MOAP1, NGRN, NOXA1, PCSK1N, PENK, PLA2G5, PTGS2, ROS1, RTN4R, SLC16A6, SLC36A1, TCIM, TNFRSF25, TRMT9B, WSCD1, YBX3
Column: media-1.xlsx-GO_MF_2023_OUD2-Genes

Genes (149): A2M, A2ML1, ABCG2, ACACB, ACTA2, ACVR1, ADAMTS4, ADAP1, ADCYAP1, ALPK1, AMIGO2, ANO2, ANTKMT, APOE, APOL6, APOLD1, ARAP3, ARL4D, ARRDC3, BAD, BDNF, C1QTNF7, CA2, CALCRL, CASP4, CCDC85B, CHPF, CHSY1, CLDN5, CLIC1, CNN3, COL18A1, COL4A1, COL4A2, COL5A3, COL6A2, CPED1, CTXND1, DLL4, DSC2, DTX4, DUSP6, EFNA1, EGFL7, EGR1, ENTREP1, ETV5, F3, F5, FANCI, FERMT1, FHIP1A, FHL5, FLYWCH1, FOSB, FRK, FRMD6, FTH1, GADD45A, H4C2, HAPLN2, HES1, IFI16, ITPKC, ITPRIP, JUND, KCNJ16, KCNS1, KIF21B, LBH, LIMK2, LITAF, LRRC32, LRRC4B, MAFK, MAG, MIDN, MMD2, MOAP1, MT2A, MTHFD2, MVP, MYC, MYH11, NABP1, NAMPT, NFIL3, NFKBIA, NGRN, NPTXR, NR4A1, NWD1, PAQR8, PCSK1N, PDK1, PGM5, PIM1, PLK4, PLSCR1, PMP22, PRELP, PXDC1, RELL1, RELT, RHOB, RNF126, RTL1, RUNX1, SBNO2, SDHAF1, SELP, SELPLG, SEMA3G, SERPINB1, SH3TC1, SLC13A4, SLC16A6, SLC2A3, SLC36A1, SLC38A5, SLC40A1, SMIM3, SNRPA1, SPP1, SPRY4, SPSB1, SRGN, THBS1, TIPARP, TJP2, TLR4, TM4SF1, TMEM121, TMEM160, TMEM176B, TNFRSF10B, TNFRSF1A, TNIP2, TNS3, TRMT9B, TSHR, TTC12, TUBB6, UBA7, VWA1, VWF, ZIC1, ZNF442, ZNF799
Column: media-2.xlsx-OUD_DEGs-Gene_Accession

Genes (151): A2M, A2ML1, ABCG2, ACACB, ACTA2, ACVR1, ADAMTS4, ADAP1, ADCYAP1, ALPK1, AMIGO2, ANO2, ANTKMT, APOE, APOL6, APOLD1, ARAP3, ARL4D, ARRDC3, BAD, BDNF, C1QTNF7, CA2, CALCRL, CASP4, CCDC85B, CHPF, CHSY1, CLDN5, CLIC1, CNN3, COL18A1, COL4A1, COL4A2, COL5A3, COL6A2, CPED1, CTXND1, DLL4, DSC2, DTX4, DUSP6, EFNA1, EGFL7, EGR1, ENTREP1, ETV5, F3, F5, FANCI, FERMT1, FHIP1A, FHL5, FLYWCH1, FOSB, FRK, FRMD6, FTH1, GADD45A, H4C2, HAPLN2, HES1, IFI16, ITPKC, ITPRIP, JUND, KCNJ16, KCNS1, KIF21B, LBH, LIMK2, LITAF, LRRC32, LRRC4B, MAFK, MAG, MIDN, MMD2, MOAP1, MT-ATP6, MT-CYB, MT2A, MTHFD2, MVP, MYC, MYH11, NABP1, NAMPT, NFIL3, NFKBIA, NGRN, NPTXR, NR4A1, NWD1, PAQR8, PCSK1N, PDK1, PGM5, PIM1, PLK4, PLSCR1, PMP22, PRELP, PXDC1, RELL1, RELT, RHOB, RNF126, RTL1, RUNX1, SBNO2, SDHAF1, SELP, SELPLG, SEMA3G, SERPINB1, SH3TC1, SLC13A4, SLC16A6, SLC2A3, SLC36A1, SLC38A5, SLC40A1, SMIM3, SNRPA1, SPP1, SPRY4, SPSB1, SRGN, THBS1, TIPARP, TJP2, TLR4, TM4SF1, TMEM121, TMEM160, TMEM176B, TNFRSF10B, TNFRSF1A, TNIP2, TNS3, TRMT9B, TSHR, TTC12, TUBB6, UBA7, VWA1, VWF, ZIC1, ZNF442, ZNF799
Column: media-2.xlsx-OUD_DEGs-Ingenuity_Symbol

Genes (906): A2M, A2ML1, ABCC10, ABCG2, ABTB1, ACACB, ACCS, ACER2, ACSL5, ACTA2, ACVR1, ADAM33, ADAM9, ADAMTS1, ADAMTS2, ADAMTS4, ADAMTS9, ADAP1, ADAP2, ADCK2, ADCY10, ADCYAP1, ADGRD1, ADGRE2, ADGRF5, ADGRG6, ADGRL4, ADGRV1, AFAP1L2, AGPAT2, AK7, AKAP12, AKAP8, ALDOB, ALKBH2, ALPK1, AMIGO2, ANGPT2, ANKHD1, ANKRD33B, ANKRD55, ANO2, ANO6, ANTKMT, ANXA2, APCDD1, APOE, APOL3, APOL6, APOLD1, ARAP3, ARHGAP20, ARHGAP45, ARID5A, ARL4A, ARL4D, ARMCX5, ARRDC2, ARRDC3, ARSJ, ASAP3, ASB14, ASGR1, ATAD2, ATF3, ATF7IP, ATG101, ATP13A4, ATP1A2, ATP1B3, ATP5IF1, AVPI1, B3GALT2, B3GNT7, BACE2, BAD, BATF3, BAZ1A, BBC3, BCL11A, BCL11B, BCL2, BCL6, BDNF, BLNK, BLVRB, BRCA2, BTG1, BTG2, BTG3, C11orf96, C17orf58, C1QL1, C1QTNF1, C1QTNF7, C1R, C4orf50, C4orf54, C5orf34, CA2, CABLES1, CALCOCO2, CALCRL, CALHM2, CARD19, CARD8, CASP1, CASP10, CASP4, CASP7, CCDC141, CCDC71L, CCDC85B, CCDC97, CCNA2, CCNL1, CCNO, CCR1, CD300A, CD34, CD55, CD59, CD84, CD93, CDC40, CDH11, CDH20, CDH26, CDH3, CDH5, CDK2, CEACAM19, CEBPB, CEBPD, CH25H, CHAMP1, CHML, CHPF, CHST3, CHSY1, CHTF18, CIITA, CILK1, CITED2, CKMT2, CLDN12, CLDN5, CLHC1, CLIC1, CLIC4, CLK4, CLYBL, CMKLR1, CNN3, COBLL1, COL12A1, COL18A1, COL4A1, COL4A2, COL5A1, COL5A3, COL6A2, COL6A3, CPEB2, CPED1, CPHXL2, CPNE8, CPT1A, CRISPLD1, CRISPLD2, CRY1, CRYGS, CSF1, CSRNP1, CTXND1, CWF19L1, CXCL12, CYB561D1, CYBC1, CYP1B1, CYP20A1, CYP2A6, CYP4V2, CYTH4, CYYR1, DCLK3, DDIT3, DDX21, DDX31, DENND2C, DEPP1, DIRAS3, DISP1, DLL4, DNAH17, DNAH7, DNAJC5G, DNALI1, DNASE1, DOCK10, DSC2, DTX4, DUSP11, DUSP16, DUSP5, DUSP6, DYRK2, DYRK3, EBF1, ECHDC2, ECI2, EDDM13, EDN3, EDNRA, EFNA1, EFNB2, EGFL7, EGLN1, EGR1, EHBP1L1, EHD4, EID2B, EIF4A1, ELAPOR1, ELK1, ELL2, ELOVL5, ELOVL6, ELP4, EML3, EMP1, EMP2, EMX2, ENPEP, ENTREP1, EPAS1, EPHB3, ERF, ERG, ERMAP, ERV3-1, ERVFRD-1, ESR2, ETNPPL, ETV5, ETV6, EVA1C, EXT1, EYA1, F11R, F3, F5, FABP5, FAM111A, FAM13C, FAM181B, FAM20C, FAM78A, FAM89A, FANCI, FBLIM1, FBLN2, FBXL15, FBXO4, FBXO7, FBXW8, FCHSD1, FER1L5, FERMT1, FES, FEZF2, FGD6, FGF2, FGR, FHIP1A, FHL5, FKBP5, FLCN, FLI1, FLNC, FLRT2, FLT1, FLVCR1, FLYWCH1, FMNL3, FNDC3B, FOS, FOSL2, FOXN2, FRAT1, FRAT2, FRK, FRMD6, FSTL1, FSTL3, FTH1, FUS, FUT1, FZD4, FZD5, FZD6, FZD8, GABRE, GADD45A, GADD45B, GALK1, GALNT3, GALNT7, GASK1A, GBP4, GDPGP1, GGT5, GIMAP6, GIMAP8, GJA4, GJC1, GK, GLI3, GLRX, GNA14, GPAM, GPCPD1, GPR17, GPR19, GPR52, GPR75, GPR85, GPRC5C, GRAMD1A, GRM2, GYPA, H1-10, H2AJ, H2BC4, H3-3B, H4C2, HAMP, HAPLN2, HBEGF, HCK, HELB, HERC3, HES1, HES4, HEYL, HGH1, HIC1, HIF1A, HIP1, HIVEP1, HMCN1, HMOX1, HNRNPF, HRH3, HSD3B1, HSPA14, HVCN1, HYDIN, ICAM2, ID4, IFI16, IFITM1, IFITM2, IFITM3, IGFBP4, IGSF3, IL1R1, IL4R, IL6R, ING1, IP6K3, IRAK3, IRF1, IRF2BPL, ITGA5, ITGB3, ITIH5, ITM2A, ITPKA, ITPKC, ITPRIP, JADE2, JAK3, JCAD, JHY, JUN, JUNB, JUND, KCNB2, KCNH2, KCNIP3, KCNJ10, KCNJ16, KCNJ2, KCNJ5, KCTD15, KCTD21, KIAA1549, KLF9, KLHDC9, KLHL15, KLHL3, KMO, KMT5B, KPNA2, KRABD4, LAMA3, LANCL3, LAP3, LAT2, LBH, LBR, LCP2, LDLR, LGI1, LHX4, LIMK2, LIMS1, LIMS2, LITAF, LMNA, LMNB1, LNP1, LOC105379199, LOC728392, LOX, LOXL2, LRIG1, LRP8, LRRC32, LRRC8C, LRRIQ1, LRRN1, LRRN3, LSM5, LSM6, LSR, LTBR, LURAP1L, LYPD1, LZTS2, MACROD1, MAFB, MAFF, MAFK, MAN1A1, MANBA, MAP3K6, MAP3K8, MAPKAPK2, MARCHF1, MARCHF3, MARCHF4, MAS1, MASP1, MATN2, MCL1, MCM6, MCM7, MDFIC, MECOM, MEGF10, MESP1, METTL4, MFHAS1, MFSD2A, MID1IP1, MLKL, MMD2, MOAP1, MOB3C, MOBP, MOK, MPEG1, MPZL2, MR1, MRPL34, MRPL55, MSI1, MSN, MSS51, MT2A, MTF1, MTHFD2, MVP, MYBPHL, MYC, MYCBP, MYD88, MYLIP, MYO10, MYORG, MZT2A, MZT2B, N4BP2, N4BP2L1, NAA40, NAB2, NABP1, NAMPT, NCK2, NCOA5, NCR3LG1, NDRG1, NDUFS7, NDUFV2, NECTIN2, NECTIN3, NET1, NEUROD6, NFIL3, NFKB2, NFKBIA, NFKBIZ, NGRN, NHERF1, NHLRC1, NHSL1, NIBAN2, NID1, NLRC5, NLRP1, NMI, NMNAT3, NNMT, NOD1, NPL, NPNT, NR4A1, NR4A2, NR4A3, NUDT11, NUP42, NWD1, NXF1, NXN, NYNRIN, OGG1, OPRK1, OR10A2, OR2AG1, ORC6, OSBPL3, OSMR, OVGP1, P2RY1, P4HA2, PAN2, PAQR8, PCBP3, PCDH9, PCDHA10, PCSK1N, PDK1, PDLIM1, PDPN, PEAR1, PECAM1, PELI1, PFKFB3, PGAP1, PGBD2, PGCKA1, PGM5, PGR, PHACTR1, PHC2, PHF13, PHLDB1, PHLDB2, PHTF2, PI15, PIGA, PIK3IP1, PIK3R3, PIM1, PIM3, PISD, PLAT, PLAUR, PLD2, PLEKHG1, PLEKHG2, PLIN2, PLK3, PLK4, PLN, PLOD2, PLPP4, PLPPR3, PLSCR1, PML, PMP22, PNMA6F, PNP, PNRC1, PODXL, POFUT3, POFUT4, POLQ, POP1, POU3F2, POU6F2, PPARG, PPARGC1B, PPAT, PPFIBP2, PPP1R15A, PRDM1, PRELP, PRICKLE1, PRIMPOL, PRKAB2, PRMT6, PROS1, PRR18, PRSS23, PRTG, PRX, PSG1, PSG3, PSRC1, PTCH1, PTGDR2, PTGS2, PTP4A3, PTPN2, PTPRB, PUDP, PXDC1, PXN, PYGL, PYROXD2, QRICH2, R3HDM2, RAB20, RAB34, RADIL, RAE1, RASD1, RASL12, RASSF5, RBM11, RBM14, RCBTB2, RCSD1, RDH10, RELL1, RELT, RERGL, RFTN2, RGL3, RGS3, RHOB, RHOC, RHOJ, RHOQ, RIT1, RNASEH1, RNF125, RNF126, RNF144B, RNF149, RNF152, RNF213, RPF2, RPGR, RPL36A, RRBP1, RTL1, RUNX1, RUNX1T1, RXRG, S100A10, S100A6, S1PR3, S1PR5, SACK1D, SALL1, SAMD4A, SAMD5, SAMD9, SAMD9L, SAT1, SBNO2, SCML1, SDCBP2, SDHAF1, SELENOM, SELL, SELP, SEMA3F, SEMA3G, SEMA4C, SERPINB1, SERPING1, SERTAD1, SERTAD3, SETBP1, SFPQ, SGK1, SGK3, SH3BP2, SH3BP4, SH3PXD2B, SH3TC1, SH3YL1, SHC1, SHFL, SHISA6, SHROOM3, SLA, SLC10A1, SLC13A4, SLC16A3, SLC16A6, SLC19A2, SLC26A2, SLC29A3, SLC2A1, SLC2A3, SLC2A5, SLC30A10, SLC36A1, SLC38A5, SLC38A7, SLC39A14, SLC40A1, SLC44A3, SLC5A3, SLC6A12, SLC6A15, SLC7A11, SLC8A3, SLCO4A1, SLITRK2, SMAD1, SMAD7, SMIM3, SMTN, SNCAIP, SNRPA1, SOCS2, SOX2, SOX21, SOX4, SP110, SP140, SP140L, SPATA13, SPP1, SPRED2, SPRED3, SPRY2, SPRY4, SPSB1, SRARP, SRGN, SRSF6, ST6GAL1, ST6GAL2, ST8SIA6, STARD8, STAT3, STAT5A, STC2, STEAP3, STEAP4, STK3, STMN4, STRADA, SVIL, SYCP2L, SYCP3, SYNE2, TAGLN2, TAP1, TBCCD1, TBX18, TCERG1L, TCF7, TCIRG1, TDP1, TEAD3, TEC, TENT5A, TES, TEX261, TFAP2E, TFR2, TGFBI, TGFBR1, TGIF1, TGM2, THAP10, THBS1, THSD1, TIFA, TIMP1, TIPARP, TJP2, TLR4, TM4SF1, TMEFF2, TMEM121, TMEM128, TMEM151B, TMEM160, TMEM165, TMEM167B, TMEM176A, TMEM218, TMEM229A, TMEM41A, TNFAIP3, TNFRSF10B, TNFRSF10D, TNFRSF1A, TNFRSF1B, TNFSF13B, TNFSF9, TNIP2, TNS3, TPST1, TRABD, TRDMT1, TRIB1, TRIB2, TRIM22, TRIM47, TRMT9B, TRPC4, TSHR, TSPO, TTC12, TTLL4, TTN, TUBB6, TUFT1, TULP3, TXK, TXNDC16, TYMP, UACA, UBA7, UFD1, UPP2, USH2A, UTP20, VANGL1, VASH1, VASP, VEGFA, VMP1, VWA1, VWA2, VWF, WIPI1, WSCD1, WWTR1, XBP1, XRN1, YBX3, YTHDF1, ZBED8L, ZBTB40, ZBTB7B, ZCCHC18, ZDHHC23, ZFHX4, ZFP3, ZFP36, ZFYVE28, ZIC2, ZIC5, ZMAT1, ZMYND8, ZNF135, ZNF136, ZNF141, ZNF154, ZNF202, ZNF239, ZNF267, ZNF274, ZNF367, ZNF395, ZNF428, ZNF43, ZNF442, ZNF45, ZNF462, ZNF470, ZNF594, ZNF618, ZNF641, ZNF70, ZNF724, ZNF732, ZNF786, ZNF799, ZNF81, ZNF92, ZNF93, ZSCAN20, ZSWIM3
Column: media-2.xlsx-OUD1_DEGs-Unnamed_0; media-2.xlsx-OUD1_DEGs-Gene_Accession

Genes (907): A2M, A2ML1, ABCC10, ABCG2, ABTB1, ACACB, ACCS, ACER2, ACSL5, ACTA2, ACVR1, ADAM33, ADAM9, ADAMTS1, ADAMTS2, ADAMTS4, ADAMTS9, ADAP1, ADAP2, ADCK2, ADCY10, ADCYAP1, ADGRD1, ADGRE2, ADGRF5, ADGRG6, ADGRL4, ADGRV1, AFAP1L2, AGPAT2, AK7, AKAP12, AKAP8, ALDOB, ALKBH2, ALPK1, AMIGO2, ANGPT2, ANKRD33B, ANKRD55, ANO2, ANO6, ANTKMT, ANXA2, APCDD1, APOE, APOL3, APOL6, APOLD1, ARAP3, ARHGAP20, ARHGAP45, ARID5A, ARL4A, ARL4D, ARMCX5, ARRDC2, ARRDC3, ARSJ, ASAP3, ASB14, ASGR1, ATAD2, ATF3, ATF7IP, ATG101, ATP13A4, ATP1A2, ATP1B3, ATP5IF1, AVPI1, B3GALT2, B3GNT7, BACE2, BAD, BATF3, BAZ1A, BBC3, BCL11A, BCL11B, BCL2, BCL6, BDNF, BLNK, BLVRB, BRCA2, BTG1, BTG2, BTG3, C11orf96, C17orf58, C1QL1, C1QTNF1, C1QTNF7, C1R, C4orf50, C4orf54, C5orf34, CA2, CABLES1, CALCOCO2, CALCRL, CALHM2, CARD19, CARD8, CASP1, CASP10, CASP4, CASP7, CCDC141, CCDC71L, CCDC85B, CCDC97, CCNA2, CCNL1, CCNO, CCR1, CD300A, CD34, CD55, CD59, CD84, CD93, CDC40, CDH11, CDH20, CDH26, CDH3, CDH5, CDK2, CEACAM19, CEBPB, CEBPD, CH25H, CHAMP1, CHML, CHPF, CHST3, CHSY1, CHTF18, CIITA, CILK1, CITED2, CKMT2, CLDN12, CLDN5, CLHC1, CLIC1, CLIC4, CLK4, CLYBL, CMKLR1, CNN3, COBLL1, COL12A1, COL18A1, COL4A1, COL4A2, COL5A1, COL5A3, COL6A2, COL6A3, CPEB2, CPED1, CPHXL2, CPNE8, CPT1A, CRISPLD1, CRISPLD2, CRY1, CRYGS, CSF1, CSRNP1, CTXND1, CWF19L1, CXCL12, CYB561D1, CYBC1, CYP1B1, CYP20A1, CYP4V2, CYTH4, CYYR1, DCLK3, DDIT3, DDX21, DDX31, DENND2C, DEPP1, DIRAS3, DISP1, DLL4, DNAH17, DNAH7, DNAJC5G, DNALI1, DNASE1, DOCK10, DSC2, DTX4, DUSP11, DUSP16, DUSP5, DUSP6, DYRK2, DYRK3, EBF1, ECHDC2, ECI2, EDDM13, EDN3, EDNRA, EFNA1, EFNB2, EGFL7, EGLN1, EGR1, EHBP1L1, EHD4, EID2B, EIF4A1, ELAPOR1, ELK1, ELL2, ELOVL5, ELOVL6, ELP4, EML3, EMP1, EMP2, EMX2, ENPEP, ENTREP1, EPAS1, EPHB3, ERF, ERG, ERMAP, ERV3-1, ERVFRD-1, ESR2, ETNPPL, ETV5, ETV6, EVA1C, EXT1, EYA1, F11R, F3, F5, FABP5, FAM111A, FAM13C, FAM181B, FAM20C, FAM78A, FAM89A, FANCI, FBLIM1, FBLN2, FBXL15, FBXO4, FBXO7, FBXW8, FCHSD1, FER1L5, FERMT1, FES, FEZF2, FGD6, FGF2, FGR, FHIP1A, FHL5, FKBP5, FLCN, FLI1, FLNC, FLRT2, FLT1, FLVCR1, FLYWCH1, FMNL3, FNDC3B, FOS, FOSL2, FOXN2, FRAT1, FRAT2, FRK, FRMD6, FSTL1, FSTL3, FTH1, FUS, FUT1, FZD4, FZD5, FZD6, FZD8, GABRE, GADD45A, GADD45B, GALK1, GALNT3, GALNT7, GASK1A, GBP4, GDPGP1, GGT5, GIMAP6, GIMAP8, GJA4, GJC1, GK, GLI3, GLRX, GNA14, GPAM, GPCPD1, GPR17, GPR19, GPR52, GPR75, GPR85, GPRC5C, GRAMD1A, GRM2, GYPA, H1-10, H2AJ, H2BC4, H4C2, HAMP, HAPLN2, HBEGF, HCK, HELB, HERC3, HES1, HES4, HEYL, HGH1, HIC1, HIF1A, HIP1, HIVEP1, HMCN1, HMOX1, HNRNPF, HRH3, HSD3B1, HSPA14, HVCN1, HYDIN, ICAM2, ID4, IFI16, IFITM1, IFITM2, IFITM3, IGFBP4, IGSF3, IL1R1, IL4R, IL6R, ING1, IP6K3, IRAK3, IRF1, IRF2BPL, ITGA5, ITGB3, ITIH5, ITM2A, ITPKA, ITPKC, ITPRIP, JADE2, JAK3, JCAD, JHY, JUN, JUNB, JUND, KCNB2, KCNH2, KCNIP3, KCNJ10, KCNJ16, KCNJ2, KCNJ5, KCTD15, KCTD21, KIAA1549, KLF9, KLHDC9, KLHL15, KLHL3, KMO, KMT5B, KPNA2, KRABD4, LAMA3, LANCL3, LAP3, LAT2, LBH, LBR, LCP2, LDLR, LGI1, LHX4, LIMK2, LIMS1, LIMS2, LITAF, LMNA, LMNB1, LNP1, LOC728392, LOX, LOXL2, LRIG1, LRP8, LRRC32, LRRC8C, LRRIQ1, LRRN1, LRRN3, LSM5, LSM6, LSR, LTBR, LURAP1L, LYPD1, LZTS2, MACROD1, MAFB, MAFF, MAFK, MAN1A1, MANBA, MAP3K6, MAP3K8, MAPKAPK2, MARCHF1, MARCHF3, MARCHF4, MAS1, MASP1, MATN2, MCL1, MCM6, MCM7, MDFIC, MECOM, MEGF10, MESP1, METTL4, MFHAS1, MFSD2A, MID1IP1, MLKL, MMD2, MOAP1, MOB3C, MOBP, MOK, MPEG1, MPZL2, MR1, MRPL34, MRPL55, MSI1, MSN, MSS51, MT-ATP6, MT-CYB, MT-ND1, MT-ND4, MT-ND5, MT2A, MTF1, MTHFD2, MVP, MYBPHL, MYC, MYCBP, MYD88, MYLIP, MYO10, MYORG, MZT2A, MZT2B, N4BP2, N4BP2L1, NAA40, NAB2, NABP1, NAMPT, NCK2, NCOA5, NCR3LG1, NDRG1, NDUFS7, NDUFV2, NECTIN2, NECTIN3, NET1, NEUROD6, NFIL3, NFKB2, NFKBIA, NFKBIZ, NGRN, NHERF1, NHLRC1, NHSL1, NIBAN2, NID1, NLRC5, NLRP1, NMI, NMNAT3, NNMT, NOD1, NPL, NPNT, NR4A1, NR4A2, NR4A3, NUDT11, NUP42, NWD1, NXF1, NXN, NYNRIN, OGG1, OPRK1, OR10A2, OR2AG1, ORC6, OSBPL3, OSMR, OVGP1, P2RY1, P4HA2, PAN2, PAQR8, PCBP3, PCDH9, PCDHA10, PCSK1N, PDK1, PDLIM1, PDPN, PEAR1, PECAM1, PELI1, PFKFB3, PGAP1, PGBD2, PGCKA1, PGM5, PGR, PHACTR1, PHC2, PHF13, PHLDB1, PHLDB2, PHTF2, PI15, PIGA, PIK3IP1, PIK3R3, PIM1, PIM3, PISD, PLAT, PLAUR, PLD2, PLEKHG1, PLEKHG2, PLIN2, PLK3, PLK4, PLN, PLOD2, PLPP4, PLPPR3, PLSCR1, PML, PMP22, PNMA6F, PNP, PNRC1, PODXL, POFUT3, POFUT4, POLQ, POP1, POU3F2, POU6F2, PPARG, PPARGC1B, PPAT, PPFIBP2, PPP1R15A, PRDM1, PRELP, PRICKLE1, PRIMPOL, PRKAB2, PRMT6, PROS1, PRR18, PRSS23, PRTG, PRX, PSG1, PSG3, PSRC1, PTCH1, PTGDR2, PTGS2, PTP4A3, PTPN2, PTPRB, PUDP, PXDC1, PXN, PYGL, PYROXD2, QRICH2, R3HDM2, RAB20, RAB34, RADIL, RAE1, RASD1, RASL12, RASSF5, RBM11, RBM14, RCBTB2, RCSD1, RDH10, RELL1, RELT, RERGL, RFTN2, RGL3, RGS3, RHOB, RHOC, RHOJ, RHOQ, RIT1, RNASEH1, RNF125, RNF126, RNF144B, RNF149, RNF152, RNF213, RPF2, RPGR, RPL36A, RRBP1, RTL1, RUNX1, RUNX1T1, RXRG, S100A10, S100A6, S1PR3, S1PR5, SACK1D, SALL1, SAMD4A, SAMD5, SAMD9, SAMD9L, SAT1, SBNO2, SCML1, SDCBP2, SDHAF1, SELENOM, SELL, SELP, SEMA3F, SEMA3G, SEMA4C, SERPINB1, SERPING1, SERTAD1, SERTAD3, SETBP1, SFPQ, SGK1, SH3BP2, SH3BP4, SH3PXD2B, SH3TC1, SH3YL1, SHC1, SHFL, SHISA6, SHROOM3, SLA, SLC10A1, SLC13A4, SLC16A3, SLC16A6, SLC19A2, SLC26A2, SLC29A3, SLC2A1, SLC2A3, SLC2A5, SLC30A10, SLC36A1, SLC38A5, SLC38A7, SLC39A14, SLC40A1, SLC44A3, SLC5A3, SLC6A12, SLC6A15, SLC7A11, SLC8A3, SLCO4A1, SLITRK2, SMAD1, SMAD7, SMIM3, SMTN, SNCAIP, SNRPA1, SOCS2, SOD2, SOX2, SOX21, SOX4, SP110, SP140, SP140L, SPATA13, SPP1, SPRED2, SPRED3, SPRY2, SPRY4, SPSB1, SRARP, SRGN, SRSF6, ST6GAL1, ST6GAL2, ST8SIA6, STARD8, STAT3, STAT5A, STC2, STEAP3, STEAP4, STK3, STMN4, STRADA, SVIL, SYCP2L, SYCP3, SYNE2, TAGLN2, TAP1, TBCCD1, TBX18, TCERG1L, TCF7, TCIRG1, TDP1, TEAD3, TEC, TENT5A, TES, TEX261, TFAP2E, TFR2, TGFBI, TGFBR1, TGIF1, TGM2, THAP10, THBS1, THSD1, TIFA, TIMP1, TIPARP, TJP2, TLR4, TM4SF1, TMEFF2, TMEM121, TMEM128, TMEM151B, TMEM160, TMEM165, TMEM167B, TMEM176A, TMEM218, TMEM229A, TMEM41A, TNFAIP3, TNFRSF10B, TNFRSF10D, TNFRSF1A, TNFRSF1B, TNFSF13B, TNFSF9, TNIP2, TNS3, TPST1, TRABD, TRDMT1, TRIB1, TRIB2, TRIM22, TRIM47, TRMT9B, TRPC4, TSHR, TSPO, TTC12, TTLL4, TTN, TUBB6, TUFT1, TULP3, TXK, TXNDC16, TYMP, UACA, UBA7, UFD1, UPP2, USH2A, UTP20, VANGL1, VASH1, VASP, VEGFA, VMP1, VWA1, VWA2, VWF, WIPI1, WSCD1, WWTR1, XBP1, XRN1, YBX3, YTHDF1, ZBED8L, ZBTB40, ZBTB7B, ZCCHC18, ZDHHC23, ZFHX4, ZFP3, ZFP36, ZFYVE28, ZIC2, ZIC5, ZMAT1, ZMYND8, ZNF135, ZNF136, ZNF141, ZNF154, ZNF202, ZNF239, ZNF267, ZNF274, ZNF367, ZNF395, ZNF428, ZNF43, ZNF442, ZNF45, ZNF462, ZNF470, ZNF594, ZNF618, ZNF641, ZNF70, ZNF724, ZNF732, ZNF786, ZNF799, ZNF81, ZNF92, ZNF93, ZSCAN20, ZSWIM3
Column: media-2.xlsx-OUD1_DEGs-Ingenuity_Symbol

Genes (88): ABHD17A, ACACB, ACSF2, ADAP1, ALDH1A1, ANTKMT, APOE, APOLD1, ARL4D, ART3, BAD, BDNF, C1QTNF7, CCDC85B, CHPF, CHRNA2, CHTF18, COL5A1, COL6A2, COL9A3, CPLX1, CPTP, CRK, CTXND1, DNAJC5G, DTX4, EGFL7, EGR1, ENHO, EPHB1, ETNK2, F5, FAM50B, FHIP1A, FLYWCH1, FOS, FOSB, FTH1, GPR17, H4C2, HES1, HUNK, IRF2BPL, JUNB, JUND, KCNJ16, KCNS1, KNSTRN, LBH, LRRC32, MACROD1, MAFK, MEGF6, MMD2, MOAP1, MRPL34, MZT2A, NGRN, NOXA1, NWD1, NXPH3, PCSK1N, PENK, PLA2G5, PMP22, PTGIS, PTGS2, RABAC1, RNF126, ROS1, RTN4R, SHD, SIRAL2, SLC10A1, SLC16A6, SLC36A1, TCIM, TMEM121, TMEM160, TNFRSF25, TNS3, TRIL, TRMT9B, TTC12, WDR97, WSCD1, YBX3, ZNF428
Column: media-2.xlsx-OUD2_DEGs-Genes

Genes (91): ABHD17A, ACACB, ACSF2, ADAP1, ALDH1A1, ANTKMT, APOE, APOLD1, ARL4D, ART3, BAD, BDNF, C1QTNF7, CCDC85B, CHPF, CHRNA2, CHTF18, COL5A1, COL6A2, COL9A3, CPLX1, CPTP, CRK, CTXND1, DNAJC5G, DTX4, EGFL7, EGR1, ENHO, EPHB1, ETNK2, F5, FAM50B, FHIP1A, FLYWCH1, FOS, FOSB, FTH1, GPR17, H4C2, HES1, HUNK, IRF2BPL, JUNB, JUND, KCNJ16, KCNS1, KNSTRN, LBH, LRRC32, MACROD1, MAFK, MEGF6, MMD2, MOAP1, MRPL34, MT-ATP6, MT-CO1, MT-CYB, MZT2A, NGRN, NOXA1, NWD1, NXPH3, PCSK1N, PENK, PLA2G5, PMP22, PTGIS, PTGS2, RABAC1, RNF126, ROS1, RTN4R, SHD, SIRAL2, SLC10A1, SLC16A6, SLC36A1, TCIM, TMEM121, TMEM160, TNFRSF25, TNS3, TRIL, TRMT9B, TTC12, WDR97, WSCD1, YBX3, ZNF428
Column: media-2.xlsx-OUD2_DEGs-Ingenuity_Symbol

Genes (320): A2M, ABCC12, ABCD2, ABCG2, ABHD4, ADAMTS3, ADRA1A, AGT, AIFM2, AIFM3, ALDH1L1, ALDH4A1, ALPL, ANGPTL2, ANGPTL4, ANO3, AP1S2, AQP4, AR, ARHGAP10, ARRDC3, ASAP3, ASCL1, ATOH8, BAG3, C16orf89, C1R, C1S, CA10, CALB2, CALCOCO2, CAMK4, CAPG, CARTPT, CAV1, CBFB, CBLN4, CCDC141, CCDC88C, CCND1, CCND3, CD109, CD44, CD53, CD81, CDHR1, CDK2AP1, CHDH, CHML, CHRNA2, CHST3, CLSTN2, CLU, CNR1, CNTN6, CNTNAP4, COL20A1, COL24A1, COL5A3, COMT, CPED1, CSPG5, CTSH, CXCL12, CXCL14, DBNDD1, DCDC1, DCXR, DGKG, DHRS3, DIO2, DNAJC15, DOK5, DUOX1, DUSP1, DYNLT5, ECI2, ELN, EMCN, EML3, EPHB1, EPHX1, ERBB2, ETNPPL, ETS1, ETV5, EXPH5, EXTL2, FADS3, FBLN7, FCHSD1, FGL2, FHIP1A, FKBP5, FREM1, FREM3, FRK, FRMPD2, FRZB, GAD2, GADD45A, GALNT15, GAN, GBP4, GDF11, GGT5, GLRA3, GMNN, GMPR, GNA14, GPR26, GPR75, GPR85, GRIA4, GRIK1, GRIP2, GRM2, GULP1, H2AC20, HAPLN1, HDAC9, HEBP2, HEPACAM, HMCN1, HMGB2, HMGN2, HOMER1, HPSE2, HS3ST2, HS3ST4, HS6ST3, HSF4, IFI6, IFITM3, IGDCC4, IGFBP7, INSIG1, IRAG1, ITGAX, ITGB4, ITIH5, ITPKB, IVNS1ABP, JAM2, KCNJ16, KCNK10, KCNN3, KIT, KLF15, KLF4, LEF1, LGALS3, LGI4, LHFPL3, LIMK2, LINC02798, LONRF3, LPL, LRP10, LRRC10B, LRRC8C, LYPD6, MAF, MAOA, MAOB, MCHR2, MDFIC, MEPE, METAP1D, MFGE8, MGST1, MMD2, MN1, MSMO1, MT3, MTA2, MTHFD2, MYO1B, NDNF, NEB, NEUROD6, NFASC, NOL3, NOTCH3, NPNT, NPTX1, NR4A1, NT5DC3, ODC1, OGA, OLR1, OSBPL3, OSMR, OSTN, OTOGL, P2RY13, PARD3, PBXIP1, PCDH18, PDE10A, PDK4, PDPR, PGM5, PIP5K1B, PKP2, PLA2G4A, PLA2R1, PLAGL2, PLCD1, PLD5, PLIN1, PLIN2, PLIN4, PMP2, PPDPF, PPEF1, PPP1R1B, PRKG2, PRKX, PROM1, PTCHD4, PTH1R, PTPRQ, PTPRU, PTTG1IP, PYGB, PYGM, RAB34, RARB, RASD1, RASGRF1, RASGRF2, RASSF3, RELN, RFTN1, RGS5, RGS8, RHBDF1, RHBDL3, RHOC, RPSA, S100A6, SANBR, SCARA3, SDC4, SEMA3C, SEMA3G, SERPING1, SFT2D2, SGCZ, SHISA6, SLC13A5, SLC14A1, SLC16A6, SLC16A7, SLC16A9, SLC29A4, SLC38A5, SLC3A2, SLC43A2, SLC44A2, SLC44A3, SLC6A8, SLC7A2, SLC9A2, SLFN11, SMOX, SPARCL1, SRPX2, ST8SIA6, STARD4, STK17B, STON2, STRIP2, SULT1C4, SYT10, SYTL4, TAGLN2, TAP1, TCF7, TCIM, TET1, THNSL2, THSD7A, TIGAR, TLR6, TMEM200C, TNFRSF1A, TNS3, TPD52L1, TRIB2, TRIM22, TRPC3, TRPM4, TSC22D3, TSHZ2, TSPAN12, TSPAN6, TTC12, TUBB2B, TXNIP, UBE2L6, UNC13C, UNG, UTRN, VANGL2, VEGFA, VIP, VSIR, VWC2, WIPF3, WNT7A, ZBBX, ZFP36L2, ZNF385D, ZNF433, ZNF442, ZNF559, ZNF727, ZNF804A
Column: media-2.xlsx-AUD_DEGs-Index

Paper: PMC11092658
